Paper: PMC5408358
Source: Rummagene, which extracts columns of genes from supplementary tables. Genes are given as human symbols even where the study used another organism, and not in the table's order.

Column: v1.xml-Table_C_5-Unnamed_3
Genes (22): FMN2, TSPAN13, NKAIN2, MOBP, LIMS2, STK32B, CTNNA2, SAP30L, MEGF10, MAN2A1, AFF1, HECW1, CYCS, PDE7B, PLEKHG1, CSMD1, DMXL1, PRRC2C, BZW2, DOCK3, CAMK4, BCHE

Column: v1.xml-Table_C_5-Unnamed_8
Genes (22): NCS1, PSMA1, MRPL10, TGM6, RRAS2, BCAS3, MYO16, ANO4, CRADD, CLMN, VAT1L, PARVB, GABRG3, SLC4A8, GPC6, ARHGAP20, CACNA1G, LIPC, PLPP4, SP6, OSBPL7, SPON1
